Paper: PMC8278112
Gene lists read by software from the paper's tables and supplementary files (Rummagene). Names were converted to human gene symbols, whatever the organism studied; row order is not kept.

Column: Table_2.XLSX-protein_coding_RNAs-Unnamed_1
Caption: lncRNA expression unique to each cell or tissue type was detected (Figure 2E and **Supplementary Table 2**)  Cell type specific transcripts and lncRNAs (related to Figure 2). (Sheet 1) Protein coding RNAs. (Sheet 2) lncRNAs. (Sheet 3) Extended lncRNA analysis transcripts  Click here for additional data file
Genes (84): AGBL3, AKAP12, ARHGEF33, ARID1B, ASB12, ATP13A2, BID, BTK, CALCRL, CAMK2B, CAPN14, CCDC89, CFAP126, CNGA2, CRYZL1, CSDC2, DAB2IP, DALRD3, DENND5A, EGR3, ENAH, EVI5L, FCHO1, FGF23, FHL1, FOXN3, GART, GOLGA1, GRK6, HACE1, HCRT, HHEX, INTS3, KANSL3, KCNJ1, KCNK18, LHFPL3, LPXN, LRRC10, M6PR, MBNL2, MBTD1, MESP1, METTL2B, MFSD1, MGLL, MROH1, MSS51, MTFR1L, MTFR2, NAB2, NCOA6, OSBP2, OSBPL3, OTUD7B, PDZK1, PFKFB3, PPRC1, RARG, RGS21, RLBP1, RNF121, RNF128, RNF34, RPS6KL1, SAMD14, SCN4A, SEPTIN5, SHKBP1, SLC17A8, SLC5A10, SMYD2, SPTAN1, STX8, TFAP2E, TMEM52B, TOM1L2, TSPAN18, VPS50, WAPL, WDR31, WIPI1, ZFYVE27, ZPLD1

Column: Table_2.XLSX-protein_coding_RNAs-Unnamed_4
Genes (159): ACTR8, AFF2, AFG2A, AIFM3, ANK3, ANKRD27, APBB1, APBB1IP, ARHGAP29, ASB10, BAZ1B, BBS9, BCL2L1, BCL6, BICDL1, BID, BOK, CACNA2D1, CAMK2D, CAV3, CCS, CDK1, CELSR2, CENPF, CFAP144, CHIA, CNOT12, CNTD1, CNTN1, COMMD4, COX20, CREB5, CRLF3, CRYBB1, CWH43, DAZAP1, DCLK2, DDX25, DEK, DHRS7C, DNAJC15, DOCK8, EHMT1, EML4, EVX1, EXD1, FAM184A, FCF1, FSTL4, GABRA4, GKAP1, GNAO1, GPR83, GRM3, GSAP, HMGB1, HNRNPA2B1, HOXB13, HOXC10, HOXD12, HOXD13, HPSE2, HSP90AB1, INTS3, ITGA11, ITGA7, KCNMA1, LAMP2, LLGL1, LRIT3, LRRC2, LRTM2, MAP2K5, MAPK13, MAPK8IP3, MAPK9, MBP, MCM5, ME3, MRPL39, MSX2, MTNR1B, MVB12B, MYF5, MYO18A, NCOA7, NFYB, NFYC, NLGN4Y, NMRK2, NMS, NSUN6, NT5C2, ODF2L, OLIG2, OTOL1, PCDH15, PGLYRP2, PI4KB, PIGF, PLD4, PLXND1, POPDC1, PRKCD, PROZ, PTPN5, PTPRD, RAB17, RAB25, RAD18, RBL1, REV1, RHCG, RIMOC1, RNF215, RPL17, RPL21, RPP40, RWDD1, S100Z, SACS, SAMD11, SCAF11, SDC4, SHOC1, SLC22A16, SLC39A8, SLC44A5, SLC7A3, SMARCA2, SPAST, SPATA17, SPINK5, ST7, STARD3, STEAP4, TAFA2, TASOR2, TBC1D4, TBC1D5, TBCA, TBX5, TDRD1, THOC2, TLK1, TMEM171, TMEM63B, TMPRSS9, TOP2B, TP63, TPX2, TTC6, TTK, UNC5D, XAF1, XPO7, XYLT1, YIPF7, ZEB2

Column: Table_2.XLSX-protein_coding_RNAs-Unnamed_7
Genes (70): AAGAB, ABAT, ABCC5, AKAIN1, AP1S3, APOF, APOOL, ASIP, AXIN1, BTBD17, CACNA1C, CAND1, CCR10, CD2AP, CDK5RAP3, CEP44, CFTR, CHST6, COL25A1, CREBRF, CRTAC1, CTNND1, DAAM1, DLL1, ERBIN, ERC2, FHL3, GDNF, HACE1, HMCN1, IL17RD, IMPG1, KCNIP4, LGALS2, MBTD1, MIX23, MSL3, MSRB3, MYLK3, NPPC, NR3C2, NRG1, NWD2, PGM2L1, PKNOX1, PROS1, PTPRS, RAB28, RPS24, RUNX1T1, SHC3, SLC38A8, SLC44A3, SMPX, SORCS2, SPOCK3, SUSD2, SYT9, TBC1D12, TBC1D32, TENM2, TERT, TGFB1I1, TRAF7, TTC13, UGGT1, UPP1, VDAC2, WDR6, ZFC3H1

Column: Table_2.XLSX-protein_coding_RNAs-Unnamed_10
Genes (21): ACMSD, ATP2B1, BBOX1, CACNB2, CASP14, CD36, CDK18, CHODL, CNKSR1, EOGT, FAM219A, G2E3, MX1, PYY, SCARB1, SEC31A, SEL1L3, SLC1A7, SLC4A7, SPRYD7, TBX19

Column: Table_2.XLSX-protein_coding_RNAs-Unnamed_13
Genes (337): AAMDC, ABLIM2, ACOT9, ADAM22, ADAMTS7, ADAMTSL1, ADCY8, ADD3, ADGRB2, ADGRD2, ADGRL3, ADSS2, AGXT, AHR, AKAP9, AKT3, AMPD2, ANKK1, ANKLE1, ANKRD13B, ANKRD42, AP2A2, AP3B1, APBA2, APOBEC4, ARHGAP17, ARHGAP6, ARHGEF9, ART1, ART4, ASAP3, ASB5, ASNSD1, ASPM, ASXL2, ATP6V1A, BCL9L, BEND5, BFSP2, BRD1, BRD8, BUD13, CACNA2D1, CACNB1, CALN1, CAPSL, CAPZA3, CASP8AP2, CAT, CCDC112, CCDC122, CD2AP, CD99L2, CDK14, CEL, CELA2A, CEP112, CEP131, CEP135, CEP162, CEP170, CFAP70, CHRNB2, CHST9, CLASP1, CLDN14, CLN8, CLRN1, COBL, CORO1C, CORO2A, CPB2, CREBRF, CRLF2, CTHRC1, CTTNBP2NL, CTXN3, CYP17A1, CYP7A1, DAB1, DAPK1, DARS1, DDX3X, DENND1B, DENND5B, DGKH, DIPK1A, DLGAP4, DMD, DNAI1, DNAI3, DOCK3, DOP1B, DRD2, DVL3, DYDC2, DYNC1I1, EFR3B, EIF2B5, ELAVL4, EPHA5, EVX2, EYA3, EYA4, FAM135A, FAM13B, FAM187A, FAM91A1, FARS2, FBXL2, FBXW5, FER, FOXG1, FOXM1, FUBP1, GALNT2, GATAD2A, GCLC, GDPD5, GHR, GPLD1, GPR87, GRIP1, GSDMA, HAO2, HDAC7, HELB, HERPUD2, HIPK3, HK2, HOOK2, HPS3, HSD17B4, IGFBP4, IKZF1, IL12B, IL1RAP, IL1RAPL1, IL31RA, IL33R, INPP5A, INTS10, IQGAP2, ITGB1BP2, JAK2, JAM2, JAM3, KLHL12, LAMP5, LARP7, LHFPL5, LIN7A, LINS1, LNPK, LRMDA, LRRC4C, LZTS2, MAP3K4, MAP3K5, MARCHF1, MARCHF8, MAS1, MCUB, ME1, MGRN1, MLXIPL, MSANTD4, MSGN1, MTMR3, MYLK, MYO18A, MYO19, NAV1, NBN, NDEL1, NDST3, NDUFAF6, NEGR1, NETO1, NEURL1B, NEUROD2, NFE2L2, NFIA, NHLH2, NIN, NPR2, NRROS, ODAD2, ODF2L, OR52R1, ORM1, OSBPL6, OSBPL8, OTUD7A, OTULIN, OXNAD1, PAQR9, PCARE, PDLIM7, PDP1, PDZD2, PDZRN3, PHTF2, PI4KA, PIBF1, PKNOX1, PNPLA7, POPDC2, POU3F3, PPIL6, PPP1R12B, PRDM13, PRKAR1A, PSTPIP1, PTBP3, PTCH2, PTP4A2, PTPRD, PTPRS, QKI, RAB1B, RACGAP1, RAD52, RAD9B, RARB, RASGEF1B, REXO1, RFX8, RHOF, RIMBP2, RIN2, RNF2, RNF8, RNGTT, RNPEP, ROPN1L, RPP25, RPS6KA6, RPTOR, RSRC2, RUFY3, SAMSN1, SCNN1D, SCNN1G, SDCBP, SEMA3A, SEMA4C, SERPINE2, SESN3, SESTD1, SFXN2, SGK3, SH3YL1, SIK3, SIL1, SIPA1, SLC24A2, SLC35A5, SLC35D3, SLC39A11, SLC39A14, SLC4A1, SLC8A3, SLC9A9, SLC9D1, SLIT2, SLK, SMOC2, SOBP, SORBS1, SORBS2, SOX1, SOX14, SPAG9, SPHKAP, SPON1, SPP2, SPPL3, SPRED1, SPRED2, SRC, STARD8, STK11IP, STK38L, STK40, STON1, STOX2, STRA8, SZT2, TAAR2, TAAR9, TAS2R4, TBP, TBX4, TECTA, TET2, TFEC, TMBIM6, TNFRSF11A, TNFRSF1A, TNS4, TPM3, TPM4, TRAPPC13, TRIM3, TRIM50, TRPC6, TSC2, TSC22D4, TSPAN9, TTC3, UBE2T, UBR2, UNC79, UPK1B, USP35, USP6NL, UTS2B, VCAN, VPS26C, VPS39, VRK1, VTCN1, WDR26, WNT11, WNT7B, XRCC6, XYLB, YEATS2, YPEL5, ZEB1, ZFAND5, ZFPM2, ZNF292, ZNF341, ZNF488, ZNF516

Column: Table_2.XLSX-protein_coding_RNAs-Unnamed_16
Genes (12): CD180, CDC14B, CDK5RAP1, EPN2, HPCAL1, IL6, LIMS1, NXNL1, RASGEF1B, RELCH, RIN3, SHE

Column: Table_2.XLSX-protein_coding_RNAs-Unnamed_19
Genes (276): ADAMTS19, AGPAT4, AGTR2, AKT2, ALKBH8, ALX4, ANAPC2, ANK2, ANKRD24, ARFGAP1, ARHGAP44, ARRDC3, ASZ1, ATAD2, BARHL2, BBS5, BDNF, BICC1, BMP15, BPIFC, BRCA1, BRPF3, BSX, BTG4, C11orf91, C14orf39, C18orf63, C7orf25, C8orf88, CA10, CAMK2A, CAPRIN2, CAPS2, CCDC25, CCNB1, CCNO, CDC20B, CDH2, CDH7, CFAP96, CHRNA4, CILP2, CIMAP3, CLEC3A, CNP, COL13A1, COMMD6, CORO2B, CRNN, CSPG5, CXXC4, CYP17A1, CYP19A1, DAZL, DKK1, DLX2, DLX3, DLX6, DOCK10, DYM, EBF2, EGF, EIF4G1, EIPR1, ELAVL2, EMILIN3, EMX2, EN2, EPB41, EPHA5, EXTL3, FAM163A, FAM163B, FAM184A, FAM222A, FBXO43, FGF20, FGF8, FHL1, FLNA, FMNL1, FNBP1, FOLR1, FRMD5, GABRA1, GABRA2, GALNT15, GBX1, GBX2, GCM2, GHSR, GJB5, GLMN, GPD2, GPR135, GPR88, GRID2IP, GRIK2, GRM1, GRM7, GRP, GSC, GSG1, GSX2, GTF2A1L, GTSE1, GUCA1B, HABP2, HEYL, HGF, HOXB3, HOXC13, HS3ST6, HTR2C, IL4, IL9, ILF3, IP6K1, IQSEC3, IRX1, IRX2, IRX3, IRX4, ISOC2, JAKMIP3, KCNA10, KCNC2, KCNC4, KCNV1, KDM2A, KIAA1549L, KIF1B, KIFC3, KIRREL3, KLHDC3, KLHL1, KLHL35, LHX2, LHX3, LHX4, LHX9, LPCAT1, LRIT2, LRRC74B, MC3R, MDFI, MEI4, MEIOC, MFAP2, MOS, MPPED1, MTMR3, NANOG, NAV1, NEIL2, NEURL1B, NEUROD4, NEUROG1, NFE2L1, NHLH1, NHLRC4, NHSL3, NIN, NKAIN2, NKX1-1, NKX1-2, NOTO, NPFFR1, NPY1R, NR6A1, NRF1, NRTN, NTRK3, NUMB, OPRL1, OSBPL5, OSER1, OSTN, OTOF, OTX2, PAPOLG, PAX7, PCGF6, PDE6H, PDLIM1, PDLIM7, PHF21B, PLEKHH1, PLSCR5, POMGNT2, POU4F2, POU4F3, PPP2R2A, PRDM12, PRMT9, PTHLH, PXYLP1, RAB5C, RACGAP1, RASIP1, RAX, RBP3, REN, RFX2, RGS16, RGS8, RIPPLY2, RNF182, RNF212, RNPC3, RSPO4, RTN4R, SCARB1, SGK2, SH3PXD2B, SHISA3, SHOX2, SIM1, SLAIN1, SLC13A5, SLC15A5, SLC22A23, SLC25A24, SLC25A42, SLC30A2, SLC38A11, SLC38A12, SLC39A11, SLC39A12, SLC41A3, SLCO5A1, SMC1B, SNAP47, SNX5, SP9, SPATA22, SPATA6, SPDYA, SPO11, SRPK2, SUMF1, SYCP2L, SYT13, TACR3, TAFA3, TAFA4, TBPL2, TBR1, TCF7, TDRD15, TENT4A, THRA, TLX3, TMOD4, TMTC1, TP53INP2, TP63, TRIM35, TRIM9, TRPC7, TRPM3, TTC28, UBAP2L, UMOD, UNC5A, VDAC2, VRTN, VSNL1, VSX2, WASHC1, WDR25, WFIKKN1, XRCC5, ZCCHC17, ZIC3, ZNF513

Column: Table_2.XLSX-protein_coding_RNAs-Unnamed_22
Genes (243): ABCA2, ABCC4, ACAP1, ADAMTSL5, ADCYAP1, ADGRB1, ADGRB2, ADGRB3, ADGRL2, AFAP1, AFF3, AFG2A, AGRN, AIMP1, AKAP6, ANK2, ANO3, ARAP2, ARL6, ATG13, ATG9A, ATP1B3, ATP6V0A1, ATP6V1A, ATP8B2, AZIN2, B3GALT1, BEND4, BEND5, BICD1, BTD, C16orf89, CABP4, CACNA1C, CACNA1D, CADM2, CDC42BPA, CDH20, CDH8, CDKL5, CEP120, CERCAM, CKB, CLCF1, CLDN10, CLTCL1, CNKSR2, COL13A1, CRACR2B, CRLF1, CSNK1G1, DBH, DLC1, DLGAP1, DLGAP2, DMC1, DNAAF19, DNM1L, DOCK4, DRC5, DYNC1I1, DYNLT2, EDEM2, EFR3A, EGF, EIF4G1, ELAPOR1, ELP4, EMC2, ENKD1, EPB41L1, EPN2, EPRS1, EPYC, EVI5, FAT1, FAT3, FBXL16, FGF14, FGF9, FHL2, FSTL4, GABRA5, GABRP, GARRE1, GBA2, GCM1, GFRA4, GIT1, GLI2, GOLPH3L, GRIA1, GRIA3, GSG1L2, GUCA1A, HACD2, HEPACAM, HOXB3, HOXD3, HOXD4, HS3ST5, IFT43, IGFBP7, ILDR2, ITGB1, JAKMIP3, KALRN, KANSL2, KCNC4, KCND3, KCNH6, KCNIP2, KCNMA1, KCTD17, KIF12, KIF23, KIRREL3, KLHL32, KSR2, KY, KYAT3, LIMS2, LMO3, LRP1B, LRRC23, LRRC3B, LRTM2, MACO1, MAGI1, MAP7, MAST4, MEP1B, MICU2, MPDZ, MPPED1, MXRA8, MYL10, MYO1A, MYO1D, MYO7A, MYOCD, NDP, NEK10, NF1, NFASC, NIM1K, NOP56, NOS3, NOX3, NPAS2, NRCAM, NRG1, NRXN1, NRXN3, NTM, NTMT1, NUDT15, OGN, OPCML, OSBPL1A, OTOS, OXR1, PAM, PARD3, PCDH19, PCSK7, PDE7B, PDK4, PHLDB1, PHLDB2, PIGN, PIRT, PLCH1, PLCZ1, PLEKHA7, PPFIA2, PPP1R9A, PRKAG1, PRLR, PROK1, PTCH2, PTPRZ1, PYROXD2, RAP1GAP, RAP1GAP2, RASAL2, RBL1, RFESD, RGS16, RIMBP2, RNF32, RRBP1, RRP12, RSPO1, SALL4, SCRN1, SEMA6D, SEPTIN3, SGCE, SGSM1, SH2D5, SH3GLB1, SLC16A14, SLC19A2, SLC26A7, SLC35F4, SLC38A4, SLC38A8, SLC39A12, SLC39A13, SLC44A1, SMARCA2, SMOC1, SORBS2, SPAG9, SPINK4, SPMIP7, ST3GAL6, ST6GALNAC3, SYCE3, SYNM, SYNRG, SYT9, TAL2, TAPT1, TBX20, TIMM44, TMEM184A, TNC, TPM2, TRAPPC5, TRPM3, UACA, UBE2F, UNC79, UNC80, VEZT, VPS16, VSTM2A, WNT8A, ZMYND12, ZNF407, ZSWIM7

Column: Table_2.XLSX-protein_coding_RNAs-Unnamed_25
Genes (211): ABCB8, ACAP1, ADGRL2, AGAP3, AGFG1, AKTIP, ALKBH2, ANAPC10, ANKRD11, ARF1, ARHGAP24, ARHGAP26, ARHGAP39, ARHGEF10L, ARL15, ARL6, ARSK, ARVCF, ATP9B, BICC1, CABP1, CAPZB, CARD10, CD8A, CEP44, CFAP161, CFAP70, CFAP77, CLVS1, CMKLR2, CNOT10, CNTN1, COBLL1, COLGALT1, COP1, CPQ, CRYGS, CST7, DAZAP1, DDAH1, DENND2A, DGKH, DGKI, DLGAP4, DMP1, DNAAF19, DOCK3, DPH5, EIF2AK4, EPS15L1, ETV6, EVI5L, EXOC2, EXOC7, FAM149B1, FARP1, FCHSD1, FGF1, FOXP4, FUBP3, GALNT7, GET1, GFRA4, GPATCH8, GPHB5, GRAMD2A, GRK3, HIC2, HJV, HK2, HMCN1, HNRNPR, HOMER2, HPCAL1, HS1BP3, IBTK, ICOS, IL12B, ISG20, ISOC1, KANSL1, KATNBL1, KCTD7, KIF21A, KLF12, KLF8, KLHL12, KTN1, LPIN2, LPP, LRBA, LY75, LZIC, LZTS2, MARK3, MAST3, MEAF6, MICAL2, MOB3C, MPP4, MRPS7, MSANTD4, MTMR3, MVB12B, NAV3, NEBL, NEO1, NFYC, NHS, NLRX1, NME7, NR2C1, NRCAM, NRXN1, NSUN3, OGDH, OPA1, OSBPL2, OTULINL, OXSR1, P2RX7, P4HA2, PARD3, PCDHAC1, PCSK2, PHC3, PHF20, PHIP, PHLDB1, PIAS4, PLA2G10, PLEKHG5, PLPPR1, PLPPR5, PNPLA6, PPP1R12C, PRPF39, PSMG4, PTGES3, PTN, PTPDC1, QSOX1, QSOX2, RAB30, RABGGTB, RAD51B, RBM33, REV3L, RHO, RIC1, RNGTT, RTN4IP1, SETD3, SFXN1, SGMS1, SH2D6, SIAH1, SIL1, SKAP1, SKIC8, SLC35B2, SLC5A10, SLTM, SMPD4, SPAG9, SPATA6, SPDYA, SRC, SRGAP3, STK31, STRADB, STXBP3, SUCLG2, SULT4A1, SYNCRIP, SYNDIG1, TAMM41, TANGO6, TAOK3, TBC1D1, TBK1, TEKT1, THAP5, TM4SF19, TMCO4, TMEM131L, TMLHE, TOP1MT, TOX, TPD52L1, TRABD, TSNARE1, TSPAN4, TTC7B, TXLNG, TXNIP, TXNRD2, UBE2D1, UBE2N, UTRN, VAT1, VPS13C, WDR24, WDR35, WNK1, ZBTB35, ZER1, ZNF609, ZNF618, ZNF644, ZNF710

Column: Table_2.XLSX-protein_coding_RNAs-Unnamed_28
Genes (91): ACTR2, ADAM11, ANGEL2, APBB3, ASMT, ATP4B, AVP, BMP10, CACNB4, CAMSAP2, CD4, CD8A, CHRNG, COLEC10, CRISP2, CTRB2, CTSE, DGKB, DLG3, DLGAP1, DRGX, EN1, EPHA5, ERCC8, FBXO40, FBXO41, FSHB, GABRG2, GALNT13, GATA3, GCN1, GJD2, GOLGA7B, GPR143, GRIFIN, HECW1, HES2, HS3ST4, HTD2, IL17C, IL1RAPL2, IL3, ING2, INS, ITGA7, KCNH4, KCNH7, KCNQ3, KLHL40, KRT75, KRTAP10-4, LOXHD1, LPXN, MCM10, MEF2C, MRAP2, MYBPC1, MYF6, MYLK4, MYPN, MYT1, NAP1L4, NEU2, NTRK1, OCM, OPTC, PAX1, PDZK1, PLCXD1, PPP1R10, PPP1R14B, RALY, RGS3, RXYLT1, SAMD14, SH3PXD2A, SLCO1B3, SRCIN1, SRRM3, SUSD3, TK1, TK2, TMEM131L, TMEM179, TNNT2, TOP2A, TRAPPC13, UBXN2B, WDSUB1, WWP2, YPEL4
